Source: Rummagene, which extracts columns of genes from supplementary tables. Genes are given as human symbols even where the study used another organism, and not in the table's order.

Genes (5): C6, C4A, C2, C5, C3
Column: 12889_2018_Article_5060.nxml--Component
Caption: Finally, Table **4**  Probabilistic sensitivity analysis using 1000 Monte Carlo simulationsC1C2C3C4C5C6Indifferent

Paper: PMC5789596
